Paper: PMC9720147
Gene lists read by software from the paper's tables and supplementary files (Rummagene). Names were converted to human gene symbols, whatever the organism studied; row order is not kept.

Column: Table5.XLSX-1_Transcription_factors_PPIs-Node1
Caption: Click here for additional data file
Genes (72): ALCAM, ALDOA, ATP5PD, BANF1, BAZ1B, BPTF, BTAF1, BTF3, CCNO, CEBPZ, CHD3, CHD4, CHUK, CNOT3, CUX2, CYCS, DR1, EBF2, EBF3, EBF4, ELK3, ERH, FEN1, FOXK1, GTF2I, H2AZ1, H2BC12L, H2BK1, HM13, HMGA1, HMGB1, HSPB8, ILF3, KLF4, KMT2A, MNDA, NFAT5, NME1, NOC3L, NOLC1, NONO, NPM1, PARP12, PDS5A, PHB1, PHF2, PHF6, PPIP5K2, PSIP1, RFC1, SF3B1, SP100, SPTBN1, SSRP1, TAF2, TAF4, TBP, TBX1, TEF, TFAM, TOMM20, TOX3, TREX2, TTF1, TXLNA, UBN1, USF1, ZBED4, ZEB2, ZFR, ZNF22, ZNF84

Column: Table5.XLSX-1_Transcription_factors_PPIs-Node2
Caption: Click here for additional data file
Genes (79): ABCF2, AKAP5, BANF1, BAZ1B, BMS1, BPTF, BRPF3, CCNO, CDCA2, CDK13, CEMIP, CHD3, CHD4, CHD5, CNOT3, CXXC1, DR1, EBF1, EBF2, EBF3, EBNA1BP2, EEF2, FOXK2, FOXO1, FOXO3, GIT1, GIT2, GON4L, H2AZ2, HDGF, HM13, HMGA1, HMGA2, HMGB2, HSPB8, IBTK, KMT2A, KNSTRN, KRI1, KRR1, MAFA, MATR3, MNDA, NEO1, NME2, NOL6, NONO, NPM1, NUP85, PHB2, PHF10, PHF8, RABL6, RAD54L2, RBM22, RERE, SP100, STRBP, SYNPO, TAF1B, TAF2, TAF7, TBPL2, TBX1, TCEA2, TET1, TFAM, TLL2, TSACC, TTF1, TTF2, TXLNG, UBR4, USF1, WDR7, ZFAT, ZFR, ZNF2, ZNF473

Column: Table5.XLSX-2_Protein_cellular_location-Gene_Name
Caption: Click here for additional data file
Genes (127): ABCF2, AKAP5, ALCAM, ALDOA, ATP5PD, BANF1, BAZ1B, BMS1, BPTF, BRPF3, BTAF1, BTF3, CCNO, CDCA2, CDK13, CEBPZ, CEMIP, CHD3, CHD4, CHD5, CHUK, CNOT3, CUX2, CXXC1, CYCS, DR1, EBF1, EBF2, EBF3, EBF4, EBNA1BP2, EEF2, ELK3, ERH, FEN1, FOXK1, FOXK2, FOXO1, FOXO3, GIT1, GIT2, GON4L, GTF2I, H2AZ1, H2AZ2, H2BC12L, H2BK1, HDGF, HM13, HMGA1, HMGA2, HMGB1, HMGB2, HSPB8, IBTK, ILF3, KLF4, KMT2A, KNSTRN, KRI1, KRR1, MAFA, MATR3, MNDA, NEO1, NFAT5, NME1, NME2, NOC3L, NOL6, NOLC1, NONO, NPM1, NUP85, PARP12, PDS5A, PHB1, PHB2, PHF10, PHF2, PHF6, PHF8, PPIP5K2, PSIP1, RABL6, RAD54L2, RBM22, RERE, RFC1, SF3B1, SP100, SPTBN1, SSRP1, STRBP, SYNPO, TAF1B, TAF2, TAF4, TAF7, TBP, TBPL2, TBX1, TCEA2, TEF, TET1, TFAM, TLL2, TOMM20, TOX3, TREX2, TSACC, TTF1, TTF2, TXLNA, TXLNG, UBN1, UBR4, USF1, WDR7, ZBED4, ZEB2, ZFAT, ZFR, ZNF2, ZNF22, ZNF473, ZNF84

Column: Table5.XLSX-3_Transcription_factor_protein-GAL3B
Caption: Click here for additional data file
Genes (61): BAZ1B, BPTF, BTAF1, BTF3, CEBPZ, CHD3, CHUK, CNOT3, CUX2, CXXC1, DR1, EBF1, EBF2, EBF3, EBF4, ELK3, FOXK1, FOXK2, FOXO1, GON4L, GTF2I, HMGA1, KLF4, KMT2A, MAFA, NFAT5, NME2, NOC3L, PARP12, PHB2, PHF2, PHF6, PSIP1, RBM22, RERE, SP100, SSRP1, TAF1B, TAF2, TAF4, TAF7, TBP, TBX1, TCEA2, TEF, TET1, TFAM, TOX3, TTF1, TTF2, TXLNG, UBR4, USF1, ZBED4, ZEB2, ZFAT, ZFR, ZNF2, ZNF22, ZNF473, ZNF84
